Paper: PMC4899213
Gene lists read by software from the paper's tables and supplementary files (Rummagene). Names were converted to human gene symbols, whatever the organism studied; row order is not kept.

Column: v1.xml-Table_1-MMPgenes
Genes (12): TIMP1, MMP14, MMP10, MMP11, MMP7, MMP15, MMP8, TIMP2, MMP2, MMP9, MMP13, MMP1
